Paper: PMC8761271
Gene lists read by software from the paper's tables and supplementary files (Rummagene). Names were converted to human gene symbols, whatever the organism studied; row order is not kept.

Column: 12864_2022_Article_8295.nxml--Gene
Caption: A total of 46 patients (**2**)  Information on the 6 differentially expressed ferroptosis-related genesCDKN1ACXCL2DDIT4JUNSLC7A5ZFP36
Genes (6): CXCL2, ZFP36, SLC7A5, CDKN1A, DDIT4, JUN
